Source: Rummagene, which extracts columns of genes from supplementary tables. Genes are given as human symbols even where the study used another organism, and not in the table's order.

Genes (5): GAPDH, MUC5AC, FOXA3, FOXJ1, TJP1
Column: v1.xml-Table_4-Antigen

Paper: PMC12908968
